Gene lists read by software from the paper's tables and supplementary files (Rummagene). Names were converted to human gene symbols, whatever the organism studied; row order is not kept.

Genes (13): TDRD9, GPR4, SLCO1A2, LRRC14B, GRID1, TRPM3, GATA5, ACR, SV2B, CREG2, NPSR1, DOCK10, CNTN5
Column: 40813_2023_Article_312.nxml--gene_name
Caption: control with the exception of MRFs GRID1 and products A’s SV2B being elevated (Table **4**)  The top 5 downregulated gene transcription fold changes relative to the positive control for each treatment in response to LPS challenge or no challenge for the Negative control were compiledACRCNTN5CREG2DOCK10GPR4GATA5GRID1LRRC14BNPSR1SLCO1A2SV2BTDRD9TRPM3

Paper: PMC10111678
